Paper: PMC6156492
Source: Rummagene, which extracts columns of genes from supplementary tables. Genes are given as human symbols even where the study used another organism, and not in the table's order.

Column: ACEL-17-e12799-s005.xlsx-Sheet1-Official_Gene_symbol
Caption: selected training set of 120 subjects, the elastic net regression selected 76 proteins (Table **S4**)  Click here for additional data file
Genes (75): EDA, CLU, VSIR, AGRP, SIGLEC6, PGLYRP1, FTCD, TGM3, PRL, CHIT1, ENTPD5, PTN, ROBO2, DCTPP1, CHI3L1, EGF, MMP12, CDH5, CDON, TNC, CCL21, CST6, CCL16, UNC5D, IGFBP3, DPT, CSRP3, GDF15, SECTM1, TFF2, ADAMTS5, KLK7, MIF, ALB, SELL, CAPG, BOC, RET, REN, LRP8, VEGFA, CTSV, CTSD, FAS, NTF3, LPO, IL19, LMAN2, CTSF, BCAN, DKK3, EFNA3, CD5L, SMOC1, REG4, LAG3, CCL18, SOST, PLXNB2, CXCL10, KIT, CHKB, FSTL3, NPPB, RSPO4, ISLR2, KLK3, CXCL1, HAVCR2, ICOSLG, IFNA10, HMGN1, PRSS27, EGFR, SFRP1

Column: ACEL-17-e12799-s006.xlsx-Stable9_sex_intx-Unnamed_2
Caption: association of FSH, LH, and SHGB with age in women compared to men (Table **S5**)  Click here for additional data file
Genes (5): PROS1, SHBG, NTN4, TFPI, IGFBP7

Column: ACEL-17-e12799.nxml--Gene_ID
Caption: ages of 22–93 years. The basic characteristics of the subjects are displayed in Table S**1**  Top 10 most significant SOMAmers associated with ageSEGDF15PTNADAMTS5CGA FSHBSOSTCHRDL1NPPBEFEMP1MMP12CTSV
Genes (9): MMP12, SOST, PTN, CHRDL1, ADAMTS5, EFEMP1, NPPB, GDF15, CTSV

Column: ACEL-17-e12799-s003.xlsx-Sheet1-Unnamed_1
Caption: Epigenetic Signatures of Translational Aging Laboratory Testing [GESTALT], race, and batch (Tables 1 and **S2**)  Click here for additional data file
Genes (1218): WFIKKN1, GCKR, LEPR, GHR, CLU, SERPIND1, CFD, APP, PRSS3, BCL2L1, PDIA3, FUT3, SIGLEC7, PIANP, EPHA3, CCL3, TNFRSF9, SFRP1, LRP1B, MAPK1, REG1A, VCAM1, FAP, ANK2, PDGFB, NRG1, PTPN11, NRXN3, HIPK3, SRC, EFEMP1, FGF5, HAPLN1, CCL15, NTF3, IFNAR1, IL6R, DPT, PDE3A, NTRK3, CTSH, CCL13, CCL2, TNFSF18, RSPO2, ROBO2, IMPDH1, ZNRF3, PROS1, IFNG, NXPH1, IL2RG, PPID, GPC3, IL1RN, CAMK1D, PLA2G2A, EFNA5, LIFR, SERPINC1, CST4, IL6ST, ULBP1, ADAM9, CHGA, YWHAE, ANXA5, PDE5A, CD300C, ANXA1, BMP6, GRN, SNRPF, GZMB, BCAR3, SPP1, CCL24, ICAM2, CDH15, SIGLEC1, SPARCL1, ENG, TF, PLXNC1, USP25, CXCL1, UBE2G2, GCG, MED1, PTN, BIRC7, CNDP2, DCTPP1, CD163, IL1A, EFNB2, CLC, CA7, TNNT2, CALR, BCAM, LAYN, FN1, ADSL, CXCL16, LRP8, CST1, KLRF1, RNASEH1, NTRK2, PAK6, PLA2G2E, GPNMB, DYRK3, RTN4R, FLRT3, ARTN, ANGPT4, GPT, S100A7, PDE4D, IL17F, SMAD3, TNFSF11, KEAP1, EPOR, CLEC4M, NAMPT, BIRC3, FRZB, MUC1, CCNB1, SECTM1, AZU1, RBP4, PTHLH, BPI, CTSF, ICOS, EFNA2, GFRA3, ANP32B, TPSG1, MBL2, FCAR, COMMD7, MEPE, IL13, CCL8, YWHAB, WIF1, DDR2, MMP9, TNFRSF11A, FGR, UBC, HJV, MST1R, CSF2, TGFBR3, MFRP, LTBP4, STX1A, TPSB2, SLITRK1, TNC, LTBR, SCARF2, CD59, CD63, EDA, XCL1, TNFSF8, KIT, GDF5, CTSS, HMGCR, TYRO3, CXCL10, MYC, HAVCR2, ADAMTS1, TPT1, PRDX5, COL8A1, IGFBP4, POSTN, SPOCK2, FAM3D, PTEN, FGF20, PCSK9, ACVRL1, STK17B, GPC2, CA13, PPIA, F9, CAPG, YWHAQ, CRP, VEGFC, EPHB6, HGF, CEBPB, MAPK8, KIR2DL4, CCL4L1, IL10RA, PTK6, ASGR1, CD177, AIMP1, SFN, CAMK2A, EGF, SFTPD, FABP1, DSC2, EPB41, AHSG, EDAR, TGFB1, ADAMTS15, CSK, OAS1, PA2G4, KPNA2, PDE2A, SERPINE2, DKK4, FGF2, CNTFR, KLK12, IL17B, AMIGO2, CADM3, FOLH1, HNRNPA2B1, EIF4EBP2, WNK3, IFNL2, BID, IL20, BCL2L2, VWF, ANGPT1, FLT3, CDH12, GPI, XPNPEP1, TXNDC12, TNNI2, OLR1, KLRK1, PGD, CRISP3, WFIKKN2, CD207, FGF6, UCHL1, BTK, CAMK1, CFL1, EFNB3, TNFRSF8, APOM, CX3CL1, SYNCRIP, TNNI3, CCL25, CST5, NMT1, CDNF, CKB, BST1, FGF10, RPS6KA5, SOD3, KRAS, S100A4, CD55, EEF1B2, GDF15, IDS, IL18BP, ICOSLG, LCORL, IL4, PDK1, STK16, TBK1, HSPA1A, IGFBP2, FAM107B, TNFSF14, ICAM3, CD27, TPM4, PPIE, REG4, ANXA2, SCARB2, NPPB, CCL23, IL37, PYY, IDUA, IL3RA, FUT5, APCS, FGF18, MICA, IL11, TNFRSF1A, CD226, CD93, HDAC8, ALCAM, TNFSF4, H1-2, CPNE1, PRKACA, NTN4, TYK2, ESAM, LRRK2, JAM2, EPS15L1, S100A6, CDKN1B, BMPR1A, SERPING1, SNCA, SNAP25, CCL19, APOL1, NCR2, SPHK2, FSTL3, CRTAM, CD5L, ELANE, F7, CTF1, CD70, ENTPD1, CCL14, DYNLRB1, MMP2, PSMA1, RAC1, CPB2, LCMT1, PRSS1, CTLA4, RELT, DNAJB1, MIF, SGTA, F10, MPO, DBNL, SOD1, KLK7, NCK1, RARRES2, TNFRSF11B, CD274, DDR1, CD48, KREMEN2, ITIH4, BMP10, TIMP2, PTH, SEMA3A, CDH1, NID1, FGFR3, IFNA7, MDK, NRG4, OSM, H2BC21, DDC, C3, SERPINA6, TPI1, PRKCD, LUM, DNAJC19, FCN2, CD84, AURKA, HHLA2, CA2, SOD2, HMOX2, CD47, TYMS, CMPK1, IFNB1, IL17RD, MICB, ADIPOQ, CSNK2A1, UBB, EFNA4, TGFBI, NAAA, SPON1, PLA2G7, SEMA6A, TLR4, CDC42BPB, LILRB1, ACP5, IGFBP5, PDGFC, CSF1, TLR2, CLEC7A, CCL27, CD109, PRLR, TK1, DCTN2, CXCL6, FCGR2B, MFGE8, ARID3A, ANXA6, GNLY, MASP1, CST3, NUDCD3, CASP3, GRB2, POR, FLT3LG, UNC5C, PLCG1, EPO, HAT1, TNFRSF21, BRF1, FCRL3, SELP, GAS1, IGFBP7, CTSD, PRSS22, MRC1, STAT1, S100A12, FGF17, EPHA2, ARSB, FGF16, GP1BA, LMNB1, PPIB, CASP10, CD200, CBX5, BAD, SPTAN1, ERP29, PFDN5, SH2D1A, NGF, CTSC, GDF9, IFNGR1, IL19, MAP2K1, RXFP1, KNG1, APOB, CHEK2, EPHB2, DSCAM, PTK2, INS, PLAT, SUMO3, HAMP, FAS, EIF4A3, ANGPT2, CCL18, CCL5, ERAP1, CFHR5, MMP8, KPNB1, PDGFA, TSLP, IL20RA, CXCL8, AURKB, SHBG, HBEGF, COL18A1, CCN6, IL17D, HDGFL2, FGF9, LPO, TNFRSF17, LY9, CRYZL1, NRXN1, ADAMTS5, MAPKAPK2, EFNB1, IL27RA, ACE2, PRKCZ, MDH1, SIGLEC6, FLT4, SOST, PCSK7, RB1, ANGPTL3, IL22RA1, CA6, SPARC, FLRT1, CTSZ, PRKCG, CFB, RNF43, CD80, GSTA3, TFF2, HNRNPAB, IL5RA, AKR7A2, PAK3, AKT2, MMP16, CAMK2D, CXCL12, SERPINE1, AIP, MMP1, VTN, PPBP, NID2, IL9, SELL, GP6, MDM2, INSR, B2M, ENO2, KIF23, CNTF, CD244, MSLN, HPGD, PDE1A, PGAM1, CFP, ERBB3, IL6, ULBP3, RET, CHKB, TMPRSS15, POMC, TGFB2, TNF, LILRB2, CD209, ING1, EIF5A, PGM1, SEMA3E, TNFRSF13B, KLK3, LBP, IL12RB1, COTL1, ICAM5, KLK8, ECM1, CD4, IBSP, IL16, REN, HINT1, THBS2, TNFSF15, APOE, MIA, PTGS2, JAK2, FGF4, HIF1A, CFC1, VAV1, SERPINA5, SSRP1, CD83, PAPPA, MET, DLL1, HSPB1, SLAMF7, IGF2R, CD86, GRK2, IGF1, ISG15, AFP, RPS3A, GZMA, OCIAD1, CA3, ENO1, JAM3, CADM1, FCER2, IL36B, FAM3B, TFF1, MBD4, PLA2G5, HSD17B10, HSD17B1, HTRA2, TNFRSF4, SCGB2A1, FABP5, ESM1, TIMP1, ESD, FST, RPS3, PDE9A, FCGR3B, CLEC11A, IL23R, IL36A, LEP, PDE7A, DIABLO, H3C1, FLRT2, NANOG, FSTL1, MAPKAPK5, HS6ST1, MB, JAG2, NOTCH2, IL12RB2, MAPK11, THBS1, PGK1, CA1, SERPINA7, ETHE1, IFNA10, IL25, EIF5, PRTN3, AGT, SIGLEC14, EGFR, UFC1, IGFBP6, BMP7, MATN3, STAT6, CHEK1, SPHK1, GFAP, PGLYRP1, GRAP2, CST6, APOD, TNFRSF12A, PF4, IGFBP1, DAPK2, SLPI, AREG, STUB1, IFNL1, CCL1, IGFBP3, METAP1, CDH6, PDGFRA, DDX19B, DUSP3, TG, TNFAIP6, INHBA, PPIF, HSPA8, CMA1, IL1B, HCK, OPCML, BGLAP, IL17A, BMPER, EPHA1, FGFR1, PRSS2, C7, HNRNPK, CHIT1, GAPDH, NCR1, JUN, LGALS2, HMGN1, IL15RA, CSF3, TIMP3, CTSV, ERBB4, EPHB4, LGALS4, CCL22, SHH, RSPO3, PAFAH1B2, MMP7, CAMKK1, TEC, SMPDL3A, SIRPA, BSG, FGF7, IL4R, METAP2, TNFRSF10A, DSG1, NR1D1, HK1, CD33, ABL1, CDH3, EFNA3, RPSA, NEGR1, PLK1, HIBADH, CCL20, CTSG, PTPN1, VEGFD, CCL16, CA9, IDE, TBP, MAPK14, ATP5F1B, KLKB1, GNS, SERPINF1, CKM, CD38, LGALS9, VEGFA, IL1R2, RASA1, MMP17, MYBPC1, ERBB2, TEK, NBL1, COLEC11, ENPP7, NR3C1, SPINT2, DKK1, AGRP, STAT3, CHI3L1, ACY1, CD200R1, L1CAM, PIM1, IL24, RAD51, TGFB3, IL22RA2, PCNA, LGALS3, JAG1, ADAMTS13, TNFSF9, BIRC5, AFM, IL1R1, MAP2K2, MMP12, NOTCH1, PI3, CNTN2, CNTN1, AGER, A2M, IL3, TNFRSF13C, BCL2A1, DPP7, LGALS8, TNFSF13B, GSTP1, AMN, PTPN2, NTN1, EIF4H, ESR1, TGFBR2, MMP13, ADGRG5, RETN, THBS4, FER, CTSA, COL23A1, ENTPD3, IL10RB, LYPD3, BMPR2, PRKCA, HP, IL5, C1QBP, PDXK, ANGPTL4, IL17RA, PROC, SMAD2, TNFRSF19, LTA4H, GHRL, KLK4, SCT, ENTPD5, ULBP2, ICAM1, ARSA, SIRT2, IL18RAP, CDH5, IMPDH2, HAAO, PLA2G10, GH1, CSRP3, PRKCQ, LDHB, KLK6, AK1, CTSB, P4HB, TNFRSF18, BOC, CD22, CA10, MPL, GDF2, RSPO4, LRRTM1, F2, TFF3, SEMA5A, NCR3, IFNA2, AGR2, RAN, FCN1, CCL7, CCL3L1, CHST6, CCL11, ABL2, FGF8, ALDOA, EDA2R, FCGR2A, KLK5, H2AC25, PDCD1LG2, PRDX1, PIAS4, GSN, FGG, UFM1, MAPK3, GOT1, VSIR, LGMN, LIN7B, FABP3, CA4, MSTN, GRP, DYNLL1, FGF12, C6, LRP1, TKT, LTF, ADAM12, DKK3, GREM1, NACA, C1R, CXCL5, THPO, NLGN4X, MMP14, EHMT2, MAPK12, C5, HEMK2, KIRREL3, NAGK, CLEC1B, PEBP1, SNX4, MRC2, LAG3, BCL2, FASLG, FGF1, PSME3, CDON, SST, CXCL13, IL34, KLK13, NTF4, PPP3R1, PRKCB, COLEC12, STC1, PEX5, MAP2K3, ATP5PO, PAK5, GPC6, MMEL1, IL7, HRG, NPPA, TP53, IL1RAPL2, ANG, KIR3DL2, PKM, F3, MST1, LMAN2, SERPINA4, CHST2, TIE1, CNTN4, GPD1, CPE, RGMA, XRCC6, CRIPTO, TNFRSF6B, NTRK1, APOA1, EPHA10, PIGR, RPS27A, PLA2G1B, SERPINF2, CNTN5, IL17RB, ACAN, ASAH2, FGF23, MATN2, BMP1, NAPA, MAP2K4, MAPT, CTSE, UNC5D, S100A9, PLXNB2, KYNU, C2, GPC5, PROK1, KAT6A, TPO, DLL4, CHL1, TPM1, UBE2L3, RGMB, BGN, EPHA5, TNFRSF14, CSF3R, TPM2, PDPK1, CST2, PDE11A, CST7, NRCAM, PSMA6, CCL17, ALB, SET, LRPAP1, PARK7, SORCS2, BTC, ZAP70, KDR, BCAN, EIF4G2, ECE1, HGFAC, UBE2I, IL18R1, H2AZ1, VTA1, LGALS7, KLK14, RBM39, BCL6, PECAM1, TACSTD2, LRIG3, GDNF, LYN, SPOCK1, LCK, CAST, IL1RAP, YWHAZ, PIK3CG, IFNGR2, PLG, SBDS, CKAP2, TNFRSF10D, MCL1, ARPP19, CRELD1, LYVE1, TNFRSF10B, HSPD1, STIP1, MAPK9, MAPK13, WNT7A, PSME1, NME2, CCN2, SPINT1, YES1, CYP3A4, PLAU, CXCL11, MSN, CASP2, ADCYAP1, NSFL1C, VIP, CCL21, LY86, DCN, SIGLEC9, FAM107A, PGF, MSR1, CFH, LDLR, NOG, GFRA1, FGFR4, SHC1, FCGR1A, CDC37, CCDC80, SERPINA3, AIF1, LSAMP, IL7R, RAC3, LGALS3BP, CLIC1, BMX, FYN, PON1, OLFM4, SKP1, CAMK2B, HMGB1, SERPINA10, PDGFRB, PPY, MMP10, NME1, CCN4, TGM3, FTCD, KLK11, PTPN6, UBE2N, TFPI, CHRDL1, CDH2, RPS6KA3, CCL26, DHH, HK2, PRSS27, FGFR2, CRK, OMD, PPA1, HSP90AB1, PSPN, PRKCI, CSF1R, EREG, LRRTM3, SLC25A18, FETUB, PRDX6, CNDP1, CD36, TAGLN2, ADAMTS4, SCARF1, ACVR1B, ISLR2, SMOC1, TNFRSF1B, IL2RA, FGF19, C9, ACP1, ARG1, CD40LG, LTA, CRLF2, STAB2, KRT18, DSC3, SLITRK5, JAML, PES1, IL2, F11, PLAUR, SEMA6B, NOTCH3, PSMA2, GDI2, FCN3, CFI, TNFSF12, LYZ, TOP1, PRL, RPS7, GDF11, ADM, CAT, IL13RA1, F5, KIR3DS1, IL33R, SERPINA1, SAA1, BDNF, NCAM1, MAPKAPK3, CHST15, SEZ6L2, GZMH, AMH, CXCL9, NRP1, MMP3, GFRA2, IL10, SLAMF6, MATK, LCN2, IRF1, PSMD7, IL17RC, AKR1A1, ADGRE2, IL36R, CYCS, SELE, IGF1R, HPX, CCL28, IL22, DKKL1, ROBO3, PDXP

Column: ACEL-17-e12799-s004.xlsx-STable8_Senescence-Gene_ID
Caption: list of SASP proteins reported in the literature, 72 were targeted by SOMAmers (Table **S3**)  Click here for additional data file
Genes (68): CXCL16, IGFBP1, CSF2, IGFBP4, CXCL6, MMP13, TGFB1, CXCL1, PLAUR, EGFR, CCL13, TNFRSF11B, TP53, INHBA, TNFRSF1B, IL13, FGF2, IL1B, CCL1, RPS6KA5, IGFBP2, TIMP2, GDF15, CD55, MIF, CCL8, HGF, IGFBP6, CCL7, ICAM1, ANG, IL6, IGFBP7, IL7, MMP10, CCL2, PECAM1, MMP1, IGFBP3, SERPINE1, VEGFC, IL1A, CTSB, FAS, NRG1, TIMP1, MMP12, MMP14, RB1, EREG, BMP6, CXCL12, PLAU, FN1, PLAT, TNFRSF1A, VEGFA, CXCL8, CCL3, ICAM3, MMP3, CCL20, CCL26, CXCL5, IGF1, FGF7, AREG, JUN
